Paper: PMC11142139
Gene lists read by software from the paper's tables and supplementary files (Rummagene). Names were converted to human gene symbols, whatever the organism studied; row order is not kept.

Column: NIHPP2024.05.21.595090v1-supplement-1.pdf-0-IL15
Genes (10): CCL2 CXCL1 CXCL10 IL10 IL17A IL2 IL4 IL5 IL6 IL9
